Source: Rummagene, which extracts columns of genes from supplementary tables. Genes are given as human symbols even where the study used another organism, and not in the table's order.

Genes (9): ADAR, APOBEC3A, APOBEC3B, APOBEC3C, APOBEC3D, APOBEC3F, APOBEC3G, APOBEC3H, IL6
Column: 41598_2024_Article_81097.nxml-Table_2-Period

Genes (10): ADAR, APOBEC3A, APOBEC3B, APOBEC3C, APOBEC3D, APOBEC3F, APOBEC3G, APOBEC3H, GAPDH, IL6
Column: 41598_2024_81097_MOESM1_ESM.xlsx-Sheet1-Supplementary_Table_1_Primer_sequences_for_PCR

Paper: PMC11599928
